Paper: PMC12125924
Gene lists read by software from the paper's tables and supplementary files (Rummagene). Names were converted to human gene symbols, whatever the organism studied; row order is not kept.

Column: 10020_2025_1238_MOESM6_ESM.xlsx-SuppTable1-tag_category
Genes (30): STAT1, NOTCH1, TERT, KRT14, KRT17, KRT10, CDH1, RPLP0, RB1, TOP2A, KRAS, TP53, AKT1, ACTB, GUSB, CDKN2B, CDKN2A, PTEN, MET, BCL2, MKI67, PCNA, BRAF, ERBB2, HRAS, B2M, GAPDH, FOS, WNT1, MYC
